Paper: PMC10213596 (part 4 of 4)
Gene lists read by software from the paper's tables and supplementary files (Rummagene). Names were converted to human gene symbols, whatever the organism studied; row order is not kept.

Column: 277_2023_5284_MOESM12_ESM.csv--geneName
Caption: different types of MPN. Significantly, we still obtained similar results using this analysis (Supplementary **6**)  The upregulated and downregulated genes in PV compared to ET. (CSV 236 kb)
Genes (731): PER1 SPIB CPXM1 BPI PLK3 TNFRSF14 SIGLEC16 MAP7 AURKA BUB1 F3 MCM2 RNASE3 ALDH5A1 TMEM97 NECTIN1 ESPN HLA-DPB1 MAFB ANKH IRF1 LRRN1 RNF144A ORM2 ANO7 MANSC1 ARHGEF39 MKI67 HLA-DRA PCLAF PRDX2 ZNF711 RAD54L A4GALT AIM2 BCL2L15 NBPF9 NEURL1B ACTL6A GYPB B4GALNT3 SUZ12 CHN2 TEDC2 CCNE2 BRD8 KIF18A TP53TG3C FANCI MYBL2 PLK1 PCGF5 ASF1A MSRB3 SLCO4C1 TFDP2 IGLL5 CXCL5 ADGRG1 GPSM2 SUV39H1 APOL3 IKZF2 ROM1 ATP2C2 SCML1 CLEC18C EXT1 MAGED1 ARHGAP11A B3GAT1 SLC28A3 NSD2 KIF26A TMOD1 SPNS2 RAG1 SLC40A1 DTL GALNT5 WEE1 CDCA7L MPND TTK BDH1 OTOF AHR PKLR DSN1 BBS7 RAD51 SYNE2 FAM169A IDO1 KIF20A CKAP2 FZD6 PIF1 POC1A BACH2 CXCL10 CLC ELANE CENPK CDCA3 WDHD1 BEX1 SOCS1 MSR1 NOS1AP AEBP1 FASTKD5 RRM2 PGAM4 BPGM CDKN3 SMIM24 TFF3 PIGA OCIAD2 POLE2 CALHM6 FGD2 CA2 HLA-DMA FBXO5 KCNQ5 ADD2 ADAMTSL4 CKS2 RDH12 DUSP6 KIFC1 TFAP4 TSPAN2 MELK CDK1 STAT1 CCL18 TNFAIP3 PAQR9 HEMGN CLCN7 CCNA2 CAMP CLIC3 GCH1 MMP8 CEP78 RAVER2 KIF4A MZB1 INSIG1 NFATC2 FBLN5 CRYBG2 RTN4R TMEM273 B4GALT6 ZBTB3 U2AF1L4 RASGEF1B TFR2 CIT ANLN ALOX5AP STMN1 HP P2RY6 SLC1A7 NCAPG HMGB1 MCM7 INCENP BATF2 SNX22 RFLNB NINJ1 PSME2 TSPAN5 ZWINT KLF1 LIPC BAG3 TREML4 RAB20 PRIM1 TNS1 JCHAIN RTL5 RFC4 DLG3 CAMK2D DOK6 ARRDC4 TACSTD2 CDCA7 CEACAM6 KCTD14 IL40 PKDCC NEK2 DDB2 MSH6 LIN7A NSUN5 LBR HMCN1 SLFN13 MYBPC3 DCAF10 PARP3 PPT2 LGALS3BP RPS6KA2 ORM1 SOWAHD TNFSF14 HBB FOXM1 TCN2 ARHGAP42 VPREB1 CCNB2 CENPH KIF23 PRKX LIPE MYOM2 HMBS WDCP FRMD3 LPO ZNF350 RNASE2 KCNE5 PRR5L NCAPH NUF2 KIF24 MGAM PADI4 FEM1A C2 SCO2 CDC6 COXFA4L3 PACSIN1 CCNB1 DDIT4 TCF7L2 MDC1 STOX2 CYP4F2 KIF14 SLC2A5 BIRC5 GBP5 HTRA2 AZU1 TCAF1 GBP1 CD74 GLRX3 ANTXRL RRM1 CRISP3 ACSF2 CENPP CENPF MOV10 CDKN1A AKR1C3 SFT2D2 TICRR SPTBN2 ATP1B3 TPX2 AQP3 TIPIN NDC1 HMGB2 MPO CKS1B PKP4 CDC45 OLFM4 GFI1 TCF19 SKA3 YEATS4 KIF2C MND1 ACSL6 MACIR PSMA2 FCGR1A SPDL1 HIF1A APOL2 PUDP WARS1 S100A12 NR1H3 DTX1 GYPC MINPP1 RLIM KIF22 EPPK1 TCN1 ABCB1 CDKN2C SPTBN1 CENPO CYP4F3 NKG7 BMX MS4A3 CYSLTR2 BCL7A DEPDC1 ICAM1 SIAE RHCE SCN9A RGL4 CCND2 TENM1 UGCG DNASE2 TMT1B PIMREG UBA2 NUCKS1 DEFA1B C21orf58 REC8 ARRDC3 ZMYND15 RAD51AP1 TRAK2 TDP1 DOCK4 GBP2 YBX2 H1-0 GFOD2 CABLES1 SCN8A COBLL1 DEPDC1B PARPBP PRC1 ABCA13 PRR29 PLEK2 MLC1 RBM38 SLC14A1 SCIMP SLAIN1 CIP2A LGR4 TAP1 NFKBIE LMNB2 GATA2 AIF1L SMC2 LY6E HMMR TGM2 PRSS57 BLM FAM9B ITM2C FBXO6 PRRT4 ERCC6L DYRK3 IMMP1L ART4 IL15 APOL1 CEP55 HASPIN TNFAIP2 SP4 MYT1 ARHGAP11B DUSP16 CNRIP1 SPINK2 HYAL3 USP1 TOP6BL RETN NEGR1 CLTCL1 P2RY14 MTNAP1 GRINA SLC25A25 PLK4 CENPI UNG CCDC61 SELENBP1 KIF11 MCM10 DACH1 APMAP PECR ANKRD22 TXNDC5 DSCC1 ALDH18A1 RHBDF2 CCDC175 CCDC126 ZFPL1 RLIG1 DAAM2 BUB1B TENM4 E2F2 TEX2 SLC38A5 RCN1 MCM4 HLA-DMB NECTIN2 SECTM1 LCN2 CENPQ PCOLCE2 UHRF1 UBE2T CEP43 PLPPR3 INHBA PCNA HIC1 SLIT2 MARCHF3 GBP4 CTSE BCORL1 CBX2 CDHR5 STAR ARG1 UAP1 NCAPD2 RALGDS RAG2 RORA ANKLE1 CDC42BPG SRC TP53TG3D SLC67A2 C9orf40 ESPL1 RAD54B PYCR3 DEFA4 IL27 MARCKS BSPRY ERAP2 SERPINB9 EBF1 CDC20 NEIL3 VPS9D1 KLF10 E2F8 EPB42 TUBG1 THUMPD2 EXOC3L1 PKMYT1 VWDE GTSE1 CD59 TMEM220 CLEC11A CYYR1 PLAAT4 VPREB3 IGF2BP3 CTNNB1 ACACB HAPLN3 SFXN1 CENPE ZNF501 CD34 PIM3 NDC80 SLC27A2 ACOD1 OXCT1 FAM91A1 M1AP CEACAM8 IQGAP3 GAD1 MLNR DERL3 AGAP2 RBMS2 SKA1 ARPP21 KIF20B AFF2 HOXA1 ARHGAP19 HMGB3 SMARCD3 SACK1D TRUB1 S100P TMEM92 OR6K3 MT1G CEACAM1 CD40 THBS4 TARM1 ERG DNTT DLGAP5 PLEKHO1 SORBS1 IGLL1 CPA3 GMNN TRPV4 TUBB PNPLA1 CYTL1 MSH2 ASF1B CDC25A HBQ1 POLH MYB SLC67A1 SLAMF7 DMXL2 TRIM10 SASS6 IFIT1B IL18BP DDR1 AURKB OIP5 CDC42BPA PTTG1 FEN1 CEBPE CDC25B MAP3K7CL DIAPH3 PNRC2 HLA-A ORC1 CTSG RNF182 ANKRD18A SERPINB10 SEPTIN4 AMMECR1 PDCD1LG2 MMP9 CHAC2 CD274 SEC14L4 CDCA2 CHIT1 KIT SACS PRTN3 HBA1 SLC6A12 SLC31A2 EMB DHFR KLHL23 CCNF KIF15 MCM3 SLC12A2 SLC7A1 GINS3 H2AX KLF9 BTLA LAP3 ABCB10 TROAP FASLG MCM5 SLAMF8 PROM1 GPX7 SPC24 HLTF ST8SIA4 ANKS6 PDE4A CLEC4C FANCE GYPA CFB RAB24 COL17A1 EMID1 KIFC2 NCS1 GYPE SCARF1 TMEM106C CLEC5A ACHE AKAP12 SGO1 HJURP TSPO2 B2M IL6ST HTRA3 SPC25 VAMP5 ASPM IL12RB1 ETV7 TOP2A LTF ISY1-RAB43 CDC25C MCM6 PFKFB3 STRBP CST7 CD320 MVP OASL PIP5K1B APOL4 DYNC2I2 FERMT1 FECH FAM111B ENPP4 CENPA FLVCR2 CPNE2 MAD2L1 SMIM10 CFH CIITA RACGAP1 OLR1 NAB2 IFITM3 SREBF1 DNAH10 CDCA8 SLC49A3 UBE2L6 UGT3A2 LIN9 SNX7 HLA-DRB1 PPOX CEP70 FAM20A TERT HBD UROD ANKRD36B CCDC34 LXN SH3PXD2B HIRIP3 UBE2C ADGRG5 SAMD3 HBZ PPP2R3B GINS2 FANCG CHI3L1 MT2A CLU COL5A1 CKAP2L TTYH3 CCDC125 CDCP1 NTNG2 MYOF ADAM23 PRPS1 ACKR1 FAM47E-STBD1 ALAD SFRP1 TLCD4 AMPD1 NUCB2 SERPING1 NCAPD3 GJB6 ATP8B4 DYNLT5 OR6N1 HS3ST5 GGH PSMB9 NCAPG2 SV2A GCSH SMCO4 HLA-DPA1 NUSAP1 PGLYRP1
